Paper: PMC13398641
Source: Rummagene, which extracts columns of genes from supplementary tables. Genes are given as human symbols even where the study used another organism, and not in the table's order.

Column: v1.xml-Table_1-Human_orthologue
Genes (6): SCRIB, APC, FBXW7, FAT4, MYC, YAP1
